Paper: PMC4093518
Gene lists read by software from the paper's tables and supplementary files (Rummagene). Names were converted to human gene symbols, whatever the organism studied; row order is not kept.

Column: ajas-27-4-471-3.pdf-2-Unnamed_0
Genes (6): ACTB B2M GAPDH PPIA RPL4 TBP
